Source: Rummagene, which extracts columns of genes from supplementary tables. Genes are given as human symbols even where the study used another organism, and not in the table's order.

Genes (122): ACTR3B ZEB1 SH2B3 CDC20 CLDN4 TWIST1 NAT1 TCF4 KRT8 MYC EXO1 WNK4 PGR BIRC5 ANLN MIA MET PTTG1 RAB25 PTEN P3H1 KIF2C RRM2 PIK3CA ORC6 CXXC5 RB1 SFRP1 NDC80 EPCAM MELK MMP11 CENPF FGFR4 PNP ESR1 NDRG1 FLRT2 GSTP1 DYNLRB2 SLC39A6 VIM SLC16A3 FBN1 INPP4B BCL2 GNG11 BRCA1 DDR1 DDIT4 UBE2C TMEM45B DSP STMN3 CDH3 JUP MDM2 CRYAB RRAGD GRB7 VAMP8 AXL FABP5 ERBB3 PHGDH FOXC1 MLPH LHFPL6 GRHL2 MKI67 GATA3 BLVRA MPP1 EGFR ADHFE1 ESRP1 MAPT VEGFA TMEM158 CD24 SPINT2 KRT14 UCHL1 CCNE1 KRT5 ERBB4 HSD17B8 EVI2A NT5E RAD50 RAD17 CAV1 NEUROG1 NECTIN3 GAL PLOD1 CLDN3 NUF2 TYMS FLVCR2 F11R RASSF1 CDC6 HDAC9 CCNB1 CLDN7 GPR160 KRT19 SPINT1 MYBL2 ADM KRT17 UBE2T BAG1 EMP3 CEP55 ESR2 POU3F2 FOXA1 HSD17B4 ERBB2 ANGPTL4
Column: 10549_2014_3039_MOESM4_ESM.xlsx-SAM_ResponseVSProgression-TWO_CLASS_UNPAIRED_SAM_ANALYSIS; 10549_2014_3039_MOESM4_ESM.xlsx-SAM_ResponseVSStable-TWO_CLASS_UNPAIRED_SAM_ANALYSIS; 10549_2014_3039_MOESM4_ESM.xlsx-SAM_ResponseVSNOResponse-TWO_CLASS_UNPAIRED_SAM_ANALYSIS
Caption: HRQL pre-study and follow-up; comparison of change in HRQL between clinically benefitted and not Health-related quality of life scores at pre-study and first follow-up assessment (n = 25) as well as comparison of change in health-related quality of life (HRQL) from pre-study to first follow-upa between those who received vs. did not receive a clinical benefit from treatment (XLSX 100 kb)

Genes (127): KRT17 RB1 CLDN7 PNP FLVCR2 GAL PTEN NDRG1 RPLP0 DSP EGFR TCF4 TMEM158 INPP4B MAPT SLC39A6 P3H1 MDM2 KRT19 CEP55 MPP1 CDC6 CAV1 GATA3 ESRP1 VAMP8 HSD17B8 CDH3 F11R GPR160 CCNE1 HSD17B4 FBN1 ESR2 UCHL1 GRHL2 CENPF ORC6 PTTG1 ANLN RRM2 PGR EVI2A TWIST1 FOXC1 TYMS MELK NEUROG1 MET ACTR3B BCL2 VEGFA EXO1 CCNB1 ERBB2 HDAC9 ESR1 BIRC5 ERBB4 PLOD1 GSTP1 DDIT4 KIF2C BAG1 JUP CLDN4 CRYAB CDC20 EMP3 KRT5 RAD17 RAB25 DDR1 STMN3 MIA MKI67 SPINT2 NAT1 NECTIN3 MRPL19 KRT8 SH2B3 ZEB1 FABP5 ADHFE1 FLRT2 NT5E LHFPL6 NDC80 RRAGD DYNLRB2 VIM CXXC5 NUF2 ACTB MLPH SF3A1 UBE2C RASSF1 ANGPTL4 BRCA1 GRB7 GNG11 ERBB3 RAD50 FGFR4 FOXA1 WNK4 SPINT1 PIK3CA AXL CLDN3 UBE2T POU3F2 EPCAM MMP11 TMEM45B ADM SFRP1 BLVRA MYBL2 PHGDH CD24 MYC PSMC4 SLC16A3 KRT14
Column: 10549_2014_3039_MOESM3_ESM.xlsx-Sheet1-nCounter_CodeSet_Design_Report_-_Data
Caption: PAM128 Code Set: Nanostring nCounterTM codeset design report for 128 selected genes. (XLSX 835 kb)

Genes (128): CDC20 SF3A1 SLC16A3 ERBB3 RPLP0 FOXA1 RRAGD MLPH NDC80 HDAC9 ZEB1 MYBL2 SPINT1 CAV1 CDC6 UBE2T SFRP1 PGR KRT5 FBN1 PHGDH MRPL19 GPR160 CEP55 EXO1 NDRG1 NECTIN3 MPP1 ADHFE1 SH2B3 TMEM158 PNP EVI2A GNG11 FGFR4 ADM NUF2 DDIT4 CLDN3 PTTG1 TYMS CRYAB ACTR3B KRT14 MKI67 MYC FOXC1 STMN3 PTEN UCHL1 SLC39A6 ANLN TWIST1 NAT1 CXXC5 ESRP1 NEUROG1 TMEM45B INPP4B JUP BRCA1 MAPT BCL2 NT5E BAG1 HSD17B4 F11R BIRC5 ESR1 LHFPL6 VEGFA HSD17B8 MDM2 RB1 FLVCR2 RAB25 DCD MELK RASSF1 VAMP8 GSTP1 ACTB MIA GRHL2 CENPF RRM2 UBE2C PLOD1 ERBB4 KRT19 ERBB2 KIF2C VIM KRT17 SPINT2 PSMC4 CD24 MMP11 CLDN4 KRT8 EGFR RAD50 CDH3 DSP RAD17 P3H1 TCF4 EMP3 DDR1 ORC6 POU3F2 FABP5 CCNE1 PIK3CA GAL ESR2 ANGPTL4 CLDN7 FLRT2 GRB7 EPCAM BLVRA WNK4 AXL MET CCNB1 GATA3 DYNLRB2
Column: 10549_2014_3039_MOESM3_ESM.xlsx-Sheet1-Unnamed_8
Caption: PAM128 Code Set: Nanostring nCounterTM codeset design report for 128 selected genes. (XLSX 835 kb)

Paper: PMC4112043
